Source: Rummagene, which extracts columns of genes from supplementary tables. Genes are given as human symbols even where the study used another organism, and not in the table's order.

Genes (1484): APMAP, EVL, KATNAL2, HMGN2, NIP7, SLC16A1, DYNLL1, USP7, RPS25, PELO, CSNK2A1, PTDSS1, CREBBP, SMU1, RBM39, FAM162A, IPO7, SLC35D1, MARCKS, TGM3, PPAN, EIF4G1, TECR, LAMA5, ERGIC3, EGFL7, ATP5F1C, KIFC1, ATP5PO, SMC3, GYS1, DDX17, SF3B1, KRT16, ERP44, HSPA14, C19orf33, PNO1, RSL1D1, RANBP2, RPL11, CNOT10, SOX13, AURKA, ANXA2, JPT1, DIMT1, PLP2, BRI3BP, NUCLEOLIN, PHTF1, CYC1, ACIN1, POP1, RPL13, LGALS1, TRIM25, NOLC1, ODF2, TNRC6B, EPRS1, COLGALT1, RAN, SSR4, DHRS7, SERBP1, NSF, GTF2A1L, RRS1, SURF4, GSN, AGFG1, PACSIN3, RPLP1, PHGDH, CNOT2, XRCC6, TIAL1, SREK1IP1, IPO5, NDUFB6, ACTB, PSMC1, PRKDC, CBR1, ANXA6, SRGAP2, CASP14, ERGIC2, CCT6A, CALM3, H2BC12, CDKAL1, SMARCA4, WDR11, YBX1, HNRNPF, CTAG2, PDHA1, GOSR1, TSR1, SRP72, SLC3A2, TXNDC5, TFRC, KRT6B, RALA, SPTLC2, RAB15, RPS26, TKT, SLC35B2, PRKCSH, UBA52, HACD2, RPL7L1, ACAT1, KRT78, SPRR1B, KRT73, DYNC1I2, EIF2AK2, VASP, ACTA2, CTSZ, C4BPA, TMEM43, PDAP1, EIF2S1, CCDC124, SFPQ, POLRMT, ARF3, KRT5, SEC24C, CASZ1, RPL21, COL1A2, PSMD8, NCKAP1, LILRA2, ZC3H15, HAGH, BUB1B, SLC25A3, PSMC5, FN3KRP, SPTLC1, MIMS1, CDC27, EXOSC9, DSP, SLC25A6, YBX3, RPL12, QPCTL, MSH6, SLC25A5, RPS20, IGF2BP1, KRTAP3-1, RPS5, ZNF326, RPS8, DHCR7, GPHRB, CENPC, TMED7, ATP6AP1, MACO1, SDHA, PARK7, CEP112, SNRNP70, TAP2, HPD, CLCN7, RAPH1, TBL2, SDC4, ZC3H4, BIRC6, NAV1, TNFAIP1, ATP5MJ, PPP1CA, RPL18A, TPT1, KRT82, SLC25A17, SYNCRIP, TRAM1, MAP4K1, KRT77, CISD3, SLC25A22, EIF4E, EBAG9, TMEM109, EEF1A1, SEC23IP, JAK1, SEC61A1, SNRNP35, PAM16, PPFIBP1, EIF2B3, TOMM70, PSIP1, HTATSF1, ARHGEF2, PIN4, KIF5B, SNRPA1, NDRG4, GRAMD1A, VPS52, MAGOHB, HMGB1, PRRC2C, PYCR2, SNW1, HMGA1, DIS3, TRPC4, NMT1, TRIM29, KRT7, RPL30, HNRNPA3, KEAP1, ERI3, SEPTIN9, TGM1, KCTD10, PFDN2, ORM1, YIPF5, SSB, ZNF706, EIF3G, MRPS7, HNRNPDL, ACLY, PARP1, EIF4A3, GART, LSM12, EML3, SMC4, NAP1L4, VMA21, SRSF2, TMEM263, ADAM10, KRT6A, SEC62, CLASP1, SUN2, NCAPH, IGF2BP3, DLAT, OSTC, PSMB2, RPL17, STUB1, SAR1A, LY6K, CKAP5, SSR1, PRMT7, SCAP, LDHB, RAB3GAP1, AHSG, TMED3, ANXA5, TMED1, AMFR, RRP12, STRAP, ARG1, FARSA, TXNRD1, VBP1, TMCO1, UQCRQ, CAST, PKN2, EFTUD2, PSMA3, UGT8, GOLIM4, ATP5MC3, NAP1L1, ECEL1, APOA2, CERS2, TMA7, SLC27A2, YWHAE, MORF4L1, VAPB, FKBP4, DNAJC9, CANX, CAPZB, MAT2A, SH3KBP1, SEPTIN8, EZR, PPIA, PCNA, MYL6, ZMYM4, ZNF224, LZTS2, NOB1, SND1, CSNK2B, SLTM, C8orf33, RRBP1, SERPINF2, FEN1, KRT13, TPM3, DNAJA2, EEF1D, DPM1, METTL8, GNA12, DSC3, TRIM23, HDAC2, FKBP3, BRIX1, SEPTIN10, CCDC138, CLASP2, RPS18, EIF4A1, GAK, SLC30A7, RPS21, EIF3A, RAD50, NEDD8, GLG1, MSMO1, PKP3, HMGN3, RPS2, EML4, PRDX2, RBMX, DBR1, PPP2R1A, ANP32B, KCTD15, KRT4, VDAC2, FAM20B, RPL6, PCK1, ARHGEF28, DNAJB11, LRPPRC, FARSB, HNRNPD, ENO1, HNRNPL, CSE1L, COPZ1, RPS27L, CD55, LALBA, ARHGAP17, RNF41, ELOVL5, ZNF426, LOC100653049, ABT1, ARL6IP1, H2BC13, ERAL1, RAB7A, VMA22, APOA1, PCBP2, MRPL39, RER1, PCBP1, SBSN, HNRNPA1, NCAPD2, STX5, SPTBN1, RPP30, EIF2B2, GGH, OSBPL10, RPL34, ABCE1, UQCR10, NOL7, YY1, EIF3F, VCP, YWHAG, GRWD1, TMEM201, MYH6, LUC7L, TUBB, PSMA2, RSRC2, FAF2, SEC23A, RPS4X, LMNB1, HTRA1, HSD17B12, ERLIN1, ABCG2, WLS, FBXO3, DARS2, RPS6, CMBL, ALDH3A2, H2AC20, AP3D1, CS, PSMA1, RECQL, PGK2, TUBB6, PRPF8, RANBP1, COPA, PES1, CBS, DNAJA3, BRD4, MYOF, SMARCA5, MACF1, LUC7L3, CCDC86, BYSL, PGRMC1, CAND1, PPIB, MRRF, RUVBL2, RPL27A, POLDIP2, TFAP2D, IARS1, RUVBL1, TLN1, CPS1, ATXN2, CCAR2, COPB1, PRNP, PABPC4, RPA1, OR7A10, CSNK2A2, RPS13, SCFD1, CCN1, RBM28, OBSCN, CC2D1A, PPL, UHRF1, CSNK1E, PCMT1, KHSRP, DSC1, CSN1S1, TFAM, CYB5R3, GOT2, PSD2, GTF2I, MYL12B, SEC11A, WBP2, STT3B, ATP5MG, MDH2, FEM1B, HBB, DNAJB1, ERH, TMED10, EEF1B2, FAM120A, SMC1A, BCAP31, PSMB1, SSRP1, HYOU1, HSPA5, TARS1, THEM6, KRT9, PTBP1, TOPBP1, EIF4G2, PSMD12, CAMK2N2, CDC42, GPRC5A, SLC43A3, LRRFIP1, RDX, AIMP1, TIMM50, HAUS7, SH3PXD2B, TAPBP, GALNT2, USP6NL, KDELR1, GORAB, CAVIN1, NEFM, RPA2, SLC38A2, RTCB, S100A11, EDF1, PSMC4, BCLAF1, TFG, HACL2, UCHL5, RPS24, ALDOA, SAFB, ESYT2, IQGAP1, TXLNG, VSIG8, NUP153, ANXA7, CCT8, PDIA6, PLEKHG1, RPL19, HSP90AA1, LIMS1, MOV10, S100A6, ATP5MK, GXYLT1, DNAJC3, EDC3, RPL35A, MTARC1, TCOF1, RETREG3, CEBPB, TPR, DHRS7B, BLVRB, PGK1, SLK, NSRP1, C1QBP, UBA6, RIOK1, ZNF787, HSP90AB1, XRCC5, PPIF, DNAJC13, PSMA4, MOGS, AIFM1, SCD, AFG2A, WDR3, LCLAT1, SSBP1, NACA, PNN, PAICS, RPL28, TBC1D10B, RPSA, ANKRD30B, DIAPH3, PKM, NOSIP, TMSB10, DDX21, CPNE3, RPL24, HNRNPK, TFCP2, VKORC1, LPCAT4, C19orf53, ARF4, ANXA1, PSMB7, PSMD14, OGDH, DHX30, BUB3, ICAM1, PHB1, PSMC6, RPS3, ARHGAP29, RCC1, STX17, CCT2, PGRMC2, GPATCH8, PSMD4, AP2M1, RPS15, RPS9, RAB14, GOLPH3, DNAJB4, USP14, FSD1L, SF3B3, RPN1, RPL23A, EIF3I, PWP2, SIPA1L3, POLR2B, RETSAT, C1orf185, IMMT, NFS1, EXOC1, EBNA1BP2, QSER1, DHX9, VPS18, SEPTIN6, DEK, CLN6, SDC2, MSH3, RPS10, SNRPB, FBL, SLC39A7, MRPS9, QSOX2, RPS17, DDB1, BCAP29, SMARCA2, CSRP1, MYBBP1A, DLST, ATL2, KRT33A, EMD, SCN2A, ATP2C1, PPM1G, PIGU, XPO1, MRPS18B, RACGAP1, U2AF2, SLC30A5, HNRNPH1, EIF3E, ARHGEF17, GDI2, ACADVL, STOM, CAD, RAB1A, QARS1, CLTC, EXOSC10, DDX1, RAB35, XPO5, KHDRBS1, MORF4L2, SRSF7, CISD2, TXNL1, PABPC1, HADHA, TMED5, ARFGAP2, HSPH1, HADHB, CDK1, GTF2E2, MACROH2A1, ATP5IF1, GOLGA2, DNA2, TOMM34, C1orf167, FH, NDUFA9, PA2G4, HSPA8, ATP5PB, GAPDH, CDKN2AIP, PDHB, KPLCE, LNPK, LYRM4, PLEC, YARS1, MRPL19, DYNC1H1, MTDH, RPL7, UBA1, KIF21A, AUP1, RPL10A, APEX1, HDAC10, LARS1, CRYZ, CPSF7, GPI, S100A3, CUL4B, ZMAT2, PSMB6, ECI2, CAV2, APEH, CLPTM1L, PRSS56, DYNC1LI1, MAP7D3, CPO, L3HYPDH, VPS53, AP2A1, KTN1, NDC1, RHBDD3, SERPINH1, GTPBP4, ILF3, BPTF, TPP2, MAGED2, STAG1, LORICRIN, ARGLU1, MCTS1, KRT32, WBP11, AZGP1, PSMB4, RCC2, CTNND1, GSE1, RPS16, URB1, DNAJC21, UFD1, HSPE1, AHNAK, KRT8, MRPS27, KDM1A, CLPTM1, PSMB5, ABHD6, EIF2S2, SNU13, ASH1L, EIF5A, BTF3, PHB2, SIRT5, BANF1, HLTF, KIN, DAD1, KIF2C, C1orf35, ATP5F1A, CSDE1, CLIC1, DNAJA1, AP2S1, DECR1, S100A7, CAT, GNL3, EMC3, SPATS2, CCT4, REEP5, CXCL14, LUC7L2, DHX57, TUFM, RPP21, HNRNPUL1, HBS1L, KRT85, EMC4, PTPRS, PRDX1, SUB1, ZNF598, ABHD12, ACBD5, SLC30A6, MAP4, AP2B1, ARHGEF7, LMNA, DMD, HNRNPC, HARS1, ADRM1, WIPF2, UBR4, SHMT2, ELOA, BLMH, MICAL2, LYZ, HNRNPA0, GIT1, LAMA2, GRAMD1B, EEF1G, ZNF275, PSMD6, MTHFD1, RPL18, EPPK1, CALU, PRPF40A, HERC2, NOMO2, LARS2, PNPLA6, METAP2, PSPC1, TCP1, H2AZ1, USP11, PSMC2, MIF, KPNA2, DYNC1LI2, NFIA, NARS1, MRTO4, LMAN2L, RAB5C, ABCF2, ALYREF, STIP1, MATR3, KCMF1, ANKRD17, SEC24B, CAPZA1, LARP1, USP39, FBXO22, ST13, EIF2S3, NOP9, ABCF1, RPS15A, HDGF, GRAMD2B, RPL32, KIF2A, EIF3C, CKAP4, COPB2, FAM91A1, DAP3, SSR3, RP9, NWD2, EEF2, GOSR2, HSPD1, NDUFS3, DNAJC7, LGALS3BP, HM13, PSMD11, ELAVL1, CTPS1, EIF3D, TNFRSF10B, KRTAP5-2, RSF1, HAX1, RPS19, DNAJB6, RARS1, VRK1, LRRC59, TOP1, PTGES3, MMP17, SCYL1, IKBIP, PDS5B, YIF1B, PFN1, PRPF38B, MAGT1, H1-10, HIGD1C, PIH1D1, RAB11B, GPX8, NIPA1, RPL26L1, RTN4, ZNF253, SPTAN1, SPEN, TRIP10, DDX6, DAW1, HSPA4, MTPAP, HDAC1, U2SURP, ARCN1, NCBP2AS2, TMX1, DTWD1, SACK1B, ZNF345, ASS1, SUPT16H, INSIG1, MAD2L1, GET3, CDSN, RAB3GAP2, HNRNPR, UBA2, RPL27, EIF6, GOLGA4, FUBP1, FLG2, SERPINC1, DHX16, FUBP3, ERMP1, CUTA, PRPF3, RPL36A, PSMB3, MYCBP2, PDCD5, DDX3X, ANK3, PRPF6, ATP5MF, DNAJC10, NOP56, RPN2, RACK1, XRN2, CBX5, RPL4, OR52D1, SEPTIN7, H2BC11, COPG1, RPL3, ALDH18A1, PKP1, TFB1M, ECH1, AAAS, PPP2CA, LDHAL6A, FBXO21, MCTP2, BABAM1, HSPA1B, SON, NUFIP2, PSMD13, PSMA6, GEMIN4, SEC22B, KARS1, KRT6C, AKAP13, CNBP, NONO, VDAC1, LGALS3, MRPS26, ECPAS, RAD51, PRDX5, VTN, UBB, DKC1, PSMD7, SPCS2, DHCR24, KRTAP9-2, HAO2, DUSP16, KIF23, SEPTIN2, RPL5, RAB34, PRDX3, LRSAM1, KRT35, SRPK1, CGAS, DTL, HUWE1, ZCCHC4, UBTF, MBNL1, RPL14, ADH1A, TOP2A, TMPO, BAG2, MPHOSPH10, CHD4, BUD31, HNRNPM, CSNK1A1, PTMS, GNL2, KPRP, RPL7A, SULT2A1, CEPT1, HNRNPAB, ZRANB2, SEPTIN11, BRF1, DDX20, TXN, BSG, WWC3, ATP5F1D, FUS, ETFA, EIF4B, SCYL3, ZC3HAV1, N4BP3, SLC16A3, RFC5, SRP9, NDUFS2, WASL, RPS23, DRG1, SF3A2, RABL3, DNAJC2, PYM1, SF3B2, RPS28, ATXN3, PDIA3, H1-2, KRT1, TUBA4A, ELOB, NEMF, EPHB2, FLII, PTPMT1, PSMD10, LSM8, NKAP, HMGCR, BZW2, MYH9, TOP2B, SLC1A5, DHX36, PDCD4, RYR2, CAPRIN1, DNMT1, RPL22, METTL16, EIF1AX, KRT86, PSMD3, EMC1, GATAD2A, MYO1E, KRT80, KRT2, SGPL1, F5, IGSF22, PUF60, EMG1, ARL6IP4, FLNC, NFX1, YWHAZ, EMC7, TXLNA, DOK1, DNAJB12, LIMK1, NPTN, PEBP1, NNMT, SMC2, SEC24A, ALG3, CCDC47, BOP1, TUBB4B, TPI1, CYFIP1, SETSIP, NIFK, SEC23B, GOLPH3L, RPLP0, MRPL45, MKI67, SRP14, CALR, CPSF6, FTSJ3, NSUN2, CPT1A, PPP1CC, SLC7A5, ATP1B3, DDX47, DARS1, AIMP2, SLC39A10, XRCC1, RRM1, RPF2, TMX2, BDP1, ACACA, TMED4, YIF1A, MAP7, GCN1, PPM1M, RPL13A, FASN, EMC8, SEC31A, EIF3J, DCD, S100A4, WDR36, MARS1, LASP1, CSN3, CD19, LRRC18, CHLSN, WDHD1, DDX27, FHL2, MSH2, ADAR, PSMD2, MCM3, U2AF1, LAMB1, NUDT21, UBAC2, PTPN1, MYZAP, RPS7, ERCC6, LANCL1, RBBP4, EEF1E1, SEC13, KRT18, ACSL3, RPS11, RPL15, ACTR1A, XRN1, RPS27, SARAF, CACYBP, DHX15, ATP6V1F, LSS, HSD17B11, ARHGEF5, MAPRE1, RPL23, CKB, NUCKS1, OSBPL8, GNAS, CACTIN, KRT10, GHITM, DMKN, NUMB, CLPB, RPL10, LMAN1, CSTA, SQSTM1, LMAN2, ERG28, GSK3B, FLNA, KCTD13, PGAM1, CSTF3, VAPA, KIF4A, NOP58, PRSS21, TSLIG3A, PTRH2, TAOK1, TPM2, PRDX6, NOC2L, BAIAP2L1, HMMR, S100A8, EIF5B, ATP5F1B, HMGN1, DBI, THRAP3, SLC2A1, RPL31, ATP1A1, HDLBP, HSP90B1, CCT3, AP3B1, IGL, HRNR, NUDC, CEP170, PROSER2, FKBP5, ATP6AP2, PRPF4, PTBP3, PRPF19, UPF2, ACP1, RPL37A, PELP1, ASPH, TOR1AIP1, SOD1, WWP2, RPL36, ARL8A, AICDA, SF3B6, DSG1, HNRNPA2B1, ARF5, RPS3A, NPM1, SACM1L, MTSS2, TAGLN2, JUP, TMEM131, COPG2, VIM, NF1, ARF6, RPL29, ATAD3A, H1-5, TMEM33, RPS14, NOP2, TMEM41B, PTMA, ENAH, GNAI3, RCN2, NCAPG2, LCOR, ASCC3, ATXN2L, NCAPG, MGST3, LAMA1, UNC45A, ILF2, CCT5, H1-4, MGST1, FLG, NUDCD1, THYN1, TMED2, H3-7, PYCR1, UROC1, ANO3, ATP2A2, JAGN1, FAU, SRSF11, TCERG1, RPS27A, KRTAP3-3, RSRC1, NME2, STT3A, EIF2A, PLAA, KRT31, YTHDF3, RPL35, USP5, AKAP8L, PRICKLE3, RPS12, SMIM15, RPL38, CYCS, PAPSS2, ARHGDIA, KRT17, SARS1, SRPRA, HNRNPU, RFC3, CFL1, ERGIC1, PSMA7, ARL6IP5, MED7, SNRPB2, HDAC6, SNRNP200, CCT7, TUBA1C, SRPRB, ATP5ME, DDX5, CSN2, XPR1, VPS50, SUGT1, TMED9, DDX46, MSN, TRIP13, PSMD1, ACOT9, UTP18, P4HB, DSTN, ZMYND8, KPNB1, ANTXR1, GNG12, PDCD6, MGST2, EWSR1, PLG, COPE, DDX39A, SUMO2, ADNP, DCTN2, CYP2B6, KRT24, DDOST, IER3IP1, RPL26, UBL5, CNIH4, BASP1, SPRR2A, RFC4, SNRPD3, RPL37, HSPA9, SCARA5, PSMA5, SLC25A12, GANAB, SIAH1, HSD17B10, MTPN, FSCN1, CARMIL1, USH2A, PIP, KRT14, RTRAF, SERPINB12, DHTKD1, SRP68, PREB, HSPB1, GPC1, VARS1, BAG6, SPR, VMA12, AKR1B1, CTNNB1, LPCAT1, HMOX1, NUMA1, RPLP2, YWHAH, HNRNPH3, MRM3, TBC1D20, PSMC3, COXFA4, HSD17B4, ALG8, DDX18, ATP6V0D1, TRIM28, SLC1A3, SLIRP, ALDOC, HACD3, DBT, LDHA, FOXK1, GEMIN5, S100A9, G3BP1, RPL8, LIMA1, RBM14, KRT81, PRMT5, SEC61B, ALB, SCGB2A2, GNB3, HMGB2
Column: 41467_2026_78093_MOESM4_ESM.xlsx-Data-Accession_Information_1

Paper: PMC13714300
